Paper: PMC5118205
Source: Rummagene, which extracts columns of genes from supplementary tables. Genes are given as human symbols even where the study used another organism, and not in the table's order.

Column: MGG3-4-604-s001.xlsx-Sheet1-Gene
Caption: Table S1. Variants deviating from the reference sequence (hg19) in the region surrounding the CARMIL2 variant on chromosome 16. Position, reference allele, frequency in ESP and 1000 Genomes Project Consortium et al. (2012), alternative allele and genotype, as detected by exome sequencing, is shown for the four affected patients. The autozygous regions are marked in green. Some heterozygous variants are observed within the autozygosity region, and these are marked in orange. The heterozygous SNVs in PDXDC2P and PDPR are likely due to PDXDC2P being a pseudogene with a high sequence homology to PDXDC1, and PDPR having a pseudogene: LOC283922. LOC283922 is located in the region defining the downstream boundary of the AOH, and thus, heterozygous SNVs are observed in the downstream region as well. Furthermore, the succeeding gene in the downstream region, NPIPB15 belongs to the nuclear pore complex interacting protein family, which have a high internal sequence homology. The alignment problems caused by these pseudogenes are also indicated by the low mapping quality of the reads covering these regions. Variants confirmed by Sanger sequencing are marked in blue. The genotypes of the Sanger‐confirmed variants are also shown for parents of patients #1, 3, and 4, and for three healthy siblings in the same two families  Click here for additional data file
Genes (8): CARMIL2, PDPR, CDH8, NPIPB15, SLC9A5, PHAF1, GLG1, ZFHX3
